Paper: PMC4470809
Source: Rummagene, which extracts columns of genes from supplementary tables. Genes are given as human symbols even where the study used another organism, and not in the table's order.

Column: v1.xml-Table_1-Genename
Genes (7): OPTN TBK1 GRN LRRK2 FUS CSF1R PFN1
